Paper: PMC4482623 (part 26 of 41)
Source: Rummagene, which extracts columns of genes from supplementary tables. Genes are given as human symbols even where the study used another organism, and not in the table's order.

Column: pone.0130743.s007.xls-Top_10-Unnamed_10
Genes (1604): A2M AARS1 ABCC2 ABCD3 ABCF1 ABL1 ACACA ACD ACIN1 ACTA1 ACTA2 ACTB ACTBL2 ACTG1 ACTL6A ACTN1 ACTN4 ACTR2 ACTR3 ACVR1 ADRB2 AFDN AGO2 AGO3 AGO4 AHCY AHCYL1 AICDA AIFM1 AIMP1 AIMP2 AIRE AKT1 ALB ALDOA ALK ALYREF AMFR AMOT AMPH ANAPC1 ANAPC2 ANAPC4 ANAPC5 ANAPC7 ANKRD28 ANP32A ANP32B ANXA1 ANXA2 ANXA7 AP2A1 AP2B1 AP2M1 APBB1 APC APEX1 APLP1 APOA1 APOE APP AR ARAF ARF6 ARHGDIA ARID1A ARIH2 ARPC1B ARPC2 ARPC4 ARRB1 ARRB2 ASH2L ASNS ATAD3A ATF2 ATF3 ATF4 ATG7 ATIC ATM ATN1 ATP13A2 ATP2A2 ATP4A ATP5F1A ATP5F1B ATP5F1C ATP6V1A ATP6V1B1 ATP6V1B2 ATP6V1C1 ATP6V1E1 ATP6V1F ATR ATXN1 ATXN1L ATXN2L ATXN3 ATXN7 AURKA AURKB AXIN1 BABAM1 BABAM2 BAG1 BAG2 BAG3 BAG6 BANF1 BARD1 BAX BAZ1B BCAR1 BCAS2 BCCIP BCL10 BCL2 BCL2L1 BCL3 BCL6 BCLAF1 BCR BECN1 BID BIRC2 BIRC3 BLM BMI1 BMPR1B BMPR2 BRAF BRCA1 BRCA2 BRCC3 BRD4 BTK BTRC BUB1B C1QBP CACNA1A CAD CALCOCO2 CALM1 CALR CALU CAMK1 CAND1 CANX CAPN1 CAPNS1 CAPZA1 CAPZB CARM1 CASK CASP10 CASP3 CASP7 CASP8 CAV1 CBL CBLB CBX1 CBX2 CBX3 CBX4 CBX5 CBX6 CBX8 CCAR2 CCDC85B CCNA1 CCNA2 CCNB1 CCND1 CCND3 CCNE1 CCNT1 CCT2 CCT3 CCT4 CCT5 CCT6A CCT7 CCT8 CD2AP CD2BP2 CD4 CD40 CD81 CDC16 CDC20 CDC23 CDC25A CDC27 CDC34 CDC37 CDC42 CDC5L CDC6 CDC73 CDH1 CDH2 CDK1 CDK19 CDK2 CDK4 CDK5 CDK6 CDK7 CDK8 CDK9 CDKN1A CDKN1B CDKN2A CDT1 CEBPA CEBPB CEBPE CENPA CEP126 CFL1 CFTR CHAF1A CHD3 CHD4 CHEK1 CHEK2 CHERP CHFR CHUK CIRBP CKB CLK3 CLN3 CLNS1A CLTC CLU CNBP COIL COMMD1 COP1 COPA COPB1 COPG1 COPS2 COPS3 COPS4 COPS5 COPS6 COPS7A COPS8 CORO1C CPSF1 CPSF6 CREB1 CREBBP CRK CRKL CRMP1 CRYAB CSE1L CSK CSNK1A1 CSNK1E CSNK2A1 CSNK2A2 CSNK2B CSTF2 CTBP1 CTBP2 CTCF CTDP1 CTNNA1 CTNNB1 CTTN CUL1 CUL2 CUL3 CUL4A CUL4B CUL5 CYLD DAB2 DARS1 DAXX DAZAP2 DBN1 DBNL DCAF1 DCAF7 DCC DCD DCTN1 DCTN2 DCUN1D1 DDA1 DDB1 DDB2 DDIT3 DDX1 DDX17 DDX20 DDX21 DDX24 DDX39B DDX3X DDX5 DDX56 DDX6 DEK DHX15 DHX30 DHX9 DISC1 DKC1 DLG1 DLG4 DMAP1 DNAJA1 DNAJA2 DNAJA3 DNAJB1 DNAJB11 DNM1 DNM2 DNMT1 DNMT3A DNMT3B DSP DSTN DVL2 DYNC1H1 DYNLL1 DYRK1A DYRK1B DYRK2 E2F1 E2F4 EBNA1BP2 ECPAS ECSIT ECT2 EED EEF1A1 EEF1A2 EEF1AKMT3 EEF1B2 EEF1D EEF1G EEF2 EEF2K EFTUD2 EGFR EHMT2 EIF2AK2 EIF2S1 EIF3A EIF3B EIF3C EIF3D EIF3E EIF3F EIF3G EIF3H EIF3I EIF3K EIF3L EIF4A1 EIF4A2 EIF4A3 EIF4B EIF4G1 EIF5 EIF6 ELAVL1 ELOB ELOC ELP1 EMD ENO1 EP300 EPAS1 EPN1 EPRS1 EPS15 EPS8 ERBB2 ERBB3 ERBB4 ERBIN ERCC6 ERH ERLIN2 ERVW-1 ESR1 ESR2 ESRRA ETS1 EWSR1 EXOSC10 EZH2 EZR FADD FAF1 FAF2 FANCA FANCD2 FAS FASLG FASN FAU FBL FBXO25 FBXO6 FBXW11 FBXW4 FBXW7 FEZ1 FHL2 FKBP4 FKBP8 FLNA FLNB FLNC FLOT1 FMNL1 FN1 FOS FOXO3 FTH1 FTSJ3 FUBP1 FUS FXR2 FYN FZR1 G3BP1 G3BP2 GABARAP GABARAPL1 GABARAPL2 GADD45A GADD45G GANAB GAPDH GATA1 GCN1 GEMIN4 GFAP GFI1B GIT1 GIT2 GNAI1 GNAI2 GNAI3 GNB1 GNB2 GNL3 GORASP2 GPN1 GPS1 GRB2 GRK2 GRK5 GSK3A GSK3B GTF2A1 GTF2B GTF2E1 GTF2F1 GTF2F2 GTF2H1 GTF2I GTF3C1 GTF3C4 H1-1 H1-10 H1-2 H1-5 H2AC20 H2AX H2AZ1 H2BC21 H3-3A H3-4 H3C1 H3C14 H4C1 H4C14 H4C16 HADHA HADHB HAP1 HBA1 HCFC1 HCK HDAC1 HDAC11 HDAC2 HDAC3 HDAC4 HDAC5 HDAC6 HDAC7 HDAC8 HDAC9 HDGF HDLBP HECW2 HERC2 HGS HIF1A HIPK2 HMGA1 HMGB1 HNF4A HNRNPA0 HNRNPA1 HNRNPA2B1 HNRNPA3 HNRNPAB HNRNPC HNRNPD HNRNPDL HNRNPF HNRNPH1 HNRNPH2 HNRNPH3 HNRNPK HNRNPL HNRNPM HNRNPR HNRNPU HNRNPUL1 HOXA1 HP1BP3 HRAS HSF1 HSP90AA1 HSP90AB1 HSP90B1 HSPA1A HSPA1B HSPA1L HSPA2 HSPA4 HSPA5 HSPA8 HSPA9 HSPB1 HSPD1 HSPH1 HTRA2 HTT HUWE1 IARS1 ICAM1 IFIT1 IFIT3 IFT54 IGBP1 IGF1R IGF2BP1 IGF2BP3 IGSF8 IK IKBKB IKBKE IKBKG IL7R ILF2 ILF3 ILK IMMT ING1 INPPL1 INSR INTS3 IPO11 IPO5 IQCB1 IQGAP1 IRAK1 IRF3 IRF7 IRS1 IRS4 ISG15 ITCH ITGA4 ITGB1 ITSN1 ITSN2 JAK1 JAK2 JMJD6 JUN JUNB JUP KARS1 KAT2A KAT2B KAT5 KAT7 KAT8 KBTBD7 KDM1A KDM5B KEAP1 KHDRBS1 KHDRBS2 KHSRP KIF5B KIT KMT2A KPNA1 KPNA2 KPNB1 KRT1 KRT10 KRT14 KRT15 KRT18 KRT5 KRT8 KRT9 KRTAP4-12 LAMTOR3 LARP1 LARS1 LATS1 LATS2 LCK LDHA LDHB LGALS3BP LIG4 LMNA LMNB1 LNX1 LPP LRIF1 LRP1 LRPPRC LRRK2 LRSAM1 LSM2 LSM4 LUC7L2 LUC7L3 LYAR LYN LZTR1 MAD2L1 MAGEA11 MAGED1 MAGOH MAP1B MAP1LC3A MAP1LC3B MAP2K1 MAP3K1 MAP3K5 MAP3K7 MAP4 MAPK1 MAPK10 MAPK13 MAPK14 MAPK3 MAPK6 MAPK7 MAPK8 MAPK8IP2 MAPK9 MAPT MARK2 MARK4 MATR3 MAVS MAX MBD3 MBP MCC MCM2 MCM3 MCM4 MCM5 MCM6 MCM7 MCRS1 MDC1 MDFI MDM2 MDM4 MECP2 MED1 MED10 MED12 MED14 MED15 MED16 MED17 MED19 MED21 MED23 MED24 MED25 MED26 MED28 MED29 MED31 MED4 MED6 MED7 MED8 MED9 MEN1 MEPCE METTL18 MGMT MLH1 MME MMS19 MNAT1 MOB1A MOB4 MORF4L1 MORF4L2 MOV10 MPG MPV17 MRE11 MRPL11 MRPL12 MRPL23 MRPL44 MRPL53 MRPL58 MRPS9 MSH2 MSH6 MSN MTA1 MTA2 MTHFD1 MTOR MYB MYBBP1A MYC MYD88 MYH10 MYH9 MYL6 MYOC MYOD1 NAA38 NAP1L1 NARS1 NBN NBR1 NCBP1 NCK1 NCK2 NCOA1 NCOA2 NCOA3 NCOA6 NCOR1 NCOR2 NCSTN NDC80 NDRG1 NDUFA2 NDUFA7 NEDD4 NEDD4L NEDD8 NEK6 NELFB NFE2L2 NFKB1 NFKB2 NFKBIA NFX1 NHERF1 NIF3L1 NIFK NINL NLK NME1 NME2 NMI NOLC1 NONO NOP2 NOP56 NOP58 NOS2 NOS3 NOTCH1 NPEPPS NPLOC4 NPM1 NR0B2 NR1H2 NR3C1 NR4A1 NRF1 NRIP1 NSD2 NSFL1C NSUN2 NUB1 NUBP2 NUCLEOLIN NUDC NUDCD2 NUDT21 NUMA1 NUP153 NUP214 NUP62 NUP93 NUP98 NXF1 OGT OPTN OS9 OSGEP OTUB1 OXCT1 OXSR1 P3H1 P4HB PA2G4 PABPC1 PABPC4 PAFAH1B1 PAFAH1B3 PAICS PAK1 PAK2 PAN2 PARD3 PARK7 PARP1 PAXIP1 PBK PCBD1 PCBP1 PCBP2 PCGF2 PCK1 PCMT1 PCNA PDCD10 PDCD6IP PDGFRB PDIA3 PDIA4 PDIA6 PDLIM7 PDPK1 PELP1 PEX14 PEX5 PFAS PFDN1 PFDN5 PFKP PFN1 PGAM5 PGK1 PGR PHB1 PHB2 PHC2 PHGDH PHKG2 PIAS1 PIAS2 PIAS3 PIAS4 PIK3CA PIK3R1 PIK3R2 PIN1 PINK1 PKM PKN1 PLCG1 PLEC PLIN3 PLK1 PLOD2 PLRG1 PLSCR1 PML PMS1 PMS2 PNKP POLA2 POLD1 POLR1C POLR2A POLR2B POLR2C POLR2E POLR2G POLR2H POLR2J POT1 POU2F1 POU5F1 PPARG PPARGC1A PPIA PPIB PPM1G PPP1CA PPP1CB PPP1CC PPP1R12A PPP2CA PPP2CB PPP2R1A PPP2R1B PPP2R2A PPP2R2B PPP4C PPP5C PPP6R1 PPP6R3 PRDX1 PRDX2 PRDX3 PRDX4 PRDX6 PRKAA1 PRKAA2 PRKACA PRKACB PRKAR1A PRKCA PRKCB PRKCD PRKCE PRKCI PRKCZ PRKDC PRKN PRMT1 PRMT5 PRMT6 PRNP PRPF19 PRPF3 PRPF31 PRPF4 PRPF40A PRPF6 PRPF8 PSAP PSEN1 PSEN2 PSMA1 PSMA2 PSMA3 PSMA4 PSMA5 PSMA6 PSMA7 PSMB1 PSMB2 PSMB3 PSMB4 PSMB5 PSMB6 PSMB7 PSMB8 PSMC1 PSMC2 PSMC3 PSMC4 PSMC5 PSMC6 PSMD1 PSMD10 PSMD11 PSMD12 PSMD13 PSMD14 PSMD2 PSMD3 PSMD4 PSMD6 PSMD7 PSMD8 PSME1 PSME3 PTBP1 PTEN PTGES3 PTK2 PTK2B PTMA PTN PTPA PTPN11 PTPN12 PTPN6 PUF60 PXN PYM1 QKI RAB11A RAB1A RAB5A RABAC1 RAC1 RACK1 RAD18 RAD21 RAD23A RAD23B RAD50 RAD51 RAE1 RAF1 RALA RALY RAN RANBP2 RANBP9 RANGAP1 RAP1A RAP1GDS1 RARA RARS1 RASA1 RASSF1 RB1 RB1CC1 RBBP4 RBBP5 RBBP6 RBBP7 RBCK1 RBFOX2 RBL1 RBL2 RBM10 RBM14 RBM25 RBM39 RBM4 RBM48 RBM8A RBMX RBPMS RBX1 RCC1 RCHY1 RCN1 RCN2 RCOR1 RELA RELB RFC1 RFC2 RFC4 RGS2 RHOA RICTOR RING1 RIOK2 RIPK1 RIPK2 RNF11 RNF111 RNF185 RNF2 RNF20 RNF32 RNF4 RNF7 RNF8 RNPS1 RPA1 RPA2 RPA3 RPAP1 RPAP2 RPAP3 RPL10 RPL10A RPL10L RPL11 RPL12 RPL13 RPL14 RPL15 RPL17 RPL18 RPL18A RPL19 RPL21 RPL22 RPL23 RPL23A RPL24 RPL26 RPL27 RPL27A RPL28 RPL29 RPL3 RPL30 RPL31 RPL32 RPL35 RPL36 RPL36A RPL37A RPL38 RPL4 RPL5 RPL6 RPL7 RPL7A RPL8 RPL9 RPLP0 RPLP1 RPLP2 RPN1 RPS10 RPS11 RPS12 RPS13 RPS14 RPS15 RPS15A RPS16 RPS17 RPS18 RPS19 RPS2 RPS20 RPS21 RPS23 RPS24 RPS25 RPS26 RPS27 RPS27A RPS27L RPS28 RPS29 RPS3 RPS3A RPS4X RPS5 RPS6 RPS6KA1 RPS6KA5 RPS6KB1 RPS7 RPS8 RPS9 RPSA RPTOR RRP1B RRS1 RSL1D1 RTN4 RUNX1 RUNX1T1 RUNX2 RUVBL1 RUVBL2 RXRA RYBP RYK S100A8 S100A9 S100B SAFB SAMHD1 SAP18 SARNP SART1 SART3 SAT1 SAV1 SDHA SDHB SEC22B SEC23A SEC24A SEC24C SERBP1 SERPINH1 SET SETDB1 SF1 SF3A1 SF3A2 SF3A3 SF3B1 SF3B2 SF3B3 SF3B4 SF3B6 SFN SFPQ SGK1 SGTA SH3GL1 SH3GL2 SH3GLB1 SH3KBP1 SHBG SHC1 SHMT2 SIAH1 SIAH2 SIN3A SIN3B SIRT1 SIRT2 SIRT3 SIRT5 SIRT7 SKI SKIL SKP1 SKP2 SLC25A3 SLC25A5 SLC25A6 SLX1B SMAD1 SMAD2 SMAD3 SMAD4 SMAD5 SMAD7 SMAD9 SMARCA2 SMARCA4 SMARCA5 SMARCAD1 SMARCB1 SMARCC1 SMARCC2 SMARCD1 SMARCE1 SMC1A SMC3 SMN1 SMU1 SMURF1 SMURF2 SNAP23 SNCA SND1 SNRNP200 SNRNP70 SNRPA SNRPA1 SNRPB SNRPC SNRPD1 SNRPD2 SNRPD3 SNRPE SNRPF SNTA1 SNU13 SNW1 SNX6 SOCS1 SOCS3 SOD1 SON SOS1 SOX2 SP1 SPI1 SPP1 SPRY2 SPTAN1 SPTBN1 SQSTM1 SRA1 SRC SREBF1 SREBF2 SREK1 SRF SRP14 SRP9 SRPK1 SRPK2 SRPK3 SRPRB SRRM1 SRRM2 SRRT SRSF1 SRSF10 SRSF11 SRSF2 SRSF3 SRSF4 SRSF5 SRSF6 SRSF7 SRSF9 SSB SSBP1 SSRP1 STAM STAM2 STAT1 STAT3 STAT5A STAT5B STAT6 STAU1 STIP1 STK24 STK25 STK26 STK3 STK4 STRAP STRN STRN3 STRN4 STUB1 SUB1 SUGP1 SUGT1 SUMO1 SUMO2 SUMO3 SUMO4 SUPT16H SUPT5H SUV39H1 SUZ12 SVIL SYK SYNCRIP SYVN1 TAB1 TAB2 TADA2A TADA3 TAF1 TAF10 TAF15 TAF1D TAF6 TAF9 TAL1 TARDBP TARS1 TAT TBK1 TBL1X TBP TCEA1 TCERG1 TCF3 TCP1 TERF1 TERF2 TERF2IP TERT TFAP4 TFG TGFBR1 TGFBR2 TGM2 THRA THRAP3 THRB TIMM50 TINF2 TJP1 TK1 TLE1 TMPO TNF TNFAIP3 TNFRSF1A TNK2 TNNT1 TNPO1 TOLLIP TOM1L1 TOMM40 TOP1 TOP2A TOP2B TOPBP1 TOPORS TP53 TP53BP1 TP53RK TP63 TP73 TPD52L2 TPI1 TPM1 TPM3 TPM4 TPR TRA2A TRA2B TRAF1 TRAF2 TRAF3 TRAF4 TRAF5 TRAF6 TRAP1 TRIM21 TRIM23 TRIM24 TRIM25 TRIM27 TRIM28 TRIM32 TRIM33 TRIM37 TRIM5 TRIM55 TRIM63 TRIM69 TRIM8 TRIP13 TRIP6 TRRAP TSC2 TSC22D1 TSG101 TSR1 TTC1 TTLL12 TTR TUBA1A TUBA1B TUBA1C TUBA4A TUBB TUBB2A TUBB2B TUBB3 TUBB4A TUBB4B TUBB6 TUBG1 TUFM TWF2 TXN TXNL1 U2AF1 U2AF2 UBA1 UBA2 UBA5 UBA52 UBASH3B UBB UBC UBD UBE2A UBE2B UBE2C UBE2D1 UBE2D2 UBE2D3 UBE2D4 UBE2E1 UBE2E2 UBE2E3 UBE2H UBE2I UBE2K UBE2L3 UBE2M UBE2N UBE2S UBE2U UBE2V1 UBE2V2 UBE2W UBE3A UBE4B UBL4A UBQLN1 UBQLN2 UBQLN4 UBR1 UBR4 UBR5 UBTF UBXN1 UBXN6 UBXN7 UCHL1 UCHL3 UCHL5 UFD1 UFM1 UHRF2 UIMC1 UNC119 UPF1 UPF2 USF1 USP11 USP14 USP15 USP19 USP2 USP20 USP21 USP28 USP34 USP39 USP4 USP5 USP7 USP8 USP9X UTP14A VAMP2 VASP VAV1 VAV2 VBP1 VCAM1 VCL VCP VDAC1 VDAC2 VDAC3 VDR VHL VIM VKORC1 VPS26A VPS29 VPS35 VRK1 VTN WAS WASL WBP4 WDR48 WDR5 WDR77 WDR82 WNK1 WWP1 WWP2 XIAP XPNPEP1 XPO1 XPO5 XPO7 XRCC5 XRCC6 XRN1 XRN2 YAP1 YBX1 YBX3 YES1 YWHAB YWHAE YWHAG YWHAH YWHAQ YWHAZ YY1 ZAP70 ZBTB16 ZC3H13 ZHX1 ZNF24 ZNF512B ZNRD2 ZPR1 ZRANB2 ZWINT ZYX

Column: pone.0130743.s007.xls-Top_10-Unnamed_11
Genes (1604): AARS1 AATF ABCE1 ABCF1 ABL1 ACACA ACAT1 ACD ACIN1 ACLY ACTA1 ACTA2 ACTB ACTBL2 ACTC1 ACTG1 ACTL6A ACTN1 ACTN4 ACTR1A ACTR2 ACTR3 ADAR ADRB2 ADRM1 AFDN AGO1 AGO2 AGO3 AGO4 AHCY AHCYL1 AHNAK AHR AICDA AIFM1 AIMP1 AIMP2 AKAP8 AKAP8L AKAP9 AKT1 ALB ALDH18A1 ALDOA ALYREF AMFR AMOT ANAPC2 ANAPC5 ANAPC7 ANP32A ANP32B ANXA1 ANXA2 ANXA5 ANXA7 AP1B1 AP2A1 AP2B1 AP2M1 APBB1 APC APEX1 APP AR ARAF ARF4 ARF6 ARHGDIA ARHGEF2 ARID1A ARIH2 ARPC2 ARPC4 ARRB1 ARRB2 ASNS ATAD3A ATAD3B ATF2 ATF3 ATF4 ATIC ATM ATP1A1 ATP2A2 ATP5F1A ATP5F1B ATP5F1C ATP5PO ATP6V1A ATP6V1B2 ATR ATXN1 ATXN2 ATXN2L ATXN3 AURKA AURKB AXIN1 BABAM2 BAG1 BAG2 BAG3 BAG4 BAG6 BANF1 BARD1 BAX BAZ1B BCAR1 BCAS2 BCCIP BCL2 BCL3 BCL6 BCLAF1 BCR BIRC2 BIRC3 BLM BMI1 BOP1 BRAF BRCA1 BRCA2 BRCC3 BRD4 BRIX1 BSG BTK BTRC BUB3 BYSL C1QBP CAD CALCOCO2 CALM1 CALR CALU CAMK1 CAND1 CANX CAPN1 CAPNS1 CAPRIN1 CAPZA1 CAPZB CARM1 CASP3 CASP8 CAV1 CAVIN1 CBL CBX1 CBX3 CBX4 CBX5 CBX6 CBX8 CCAR2 CCNA1 CCNA2 CCNB1 CCND1 CCNE1 CCNT1 CCT2 CCT3 CCT4 CCT5 CCT6A CCT7 CCT8 CD2AP CD4 CD81 CDC20 CDC25A CDC27 CDC34 CDC37 CDC42 CDC5L CDC73 CDH1 CDK1 CDK11B CDK2 CDK3 CDK4 CDK5 CDK6 CDK7 CDK9 CDKN1A CDKN1B CDKN2A CDT1 CEBPA CEBPB CFL1 CFTR CHAF1A CHD3 CHD4 CHEK1 CHEK2 CHERP CHUK CIRBP CKB CKS1B CLINT1 CLK3 CLN3 CLNS1A CLTA CLTC CLTCL1 CLU CNBP CNTN2 COIL COMMD1 COP1 COPA COPB1 COPG1 COPS2 COPS3 COPS4 COPS5 COPS6 COPS7A COPS7B COPS8 CORO1C CPSF1 CPSF2 CPSF6 CPSF7 CREB1 CREBBP CRK CRKL CRMP1 CSDE1 CSE1L CSK CSNK1A1 CSNK1E CSNK2A1 CSNK2A2 CSNK2B CTBP1 CTBP2 CTCF CTNNA1 CTNNB1 CTNNBL1 CTNND1 CTPS1 CTTN CUL1 CUL2 CUL3 CUL4A CUL4B CUL5 DAB2 DAP3 DARS1 DAXX DAZAP1 DBN1 DCAF1 DCAF7 DCD DCTN1 DCTN2 DCUN1D1 DDA1 DDB1 DDB2 DDIT3 DDX1 DDX17 DDX18 DDX20 DDX21 DDX24 DDX39A DDX39B DDX3X DDX42 DDX47 DDX5 DDX56 DDX6 DEK DHX15 DHX30 DHX36 DHX38 DHX9 DIDO1 DIMT1 DKC1 DLG4 DMAP1 DNAJA1 DNAJA2 DNAJA3 DNAJB1 DNAJB11 DNAJB6 DNAJC10 DNAJC7 DNM2 DNMT1 DNMT3A DNMT3B DPF2 DRG1 DSP DSTN DVL2 DYNC1H1 DYNC1I2 DYNC1LI2 DYNLL1 DYRK1A DYRK1B DYRK2 E2F1 E2F4 EBNA1BP2 ECPAS ECT2 EED EEF1A1 EEF1A2 EEF1AKMT3 EEF1B2 EEF1D EEF1E1 EEF1G EEF2 EEF2K EFTUD2 EGFR EHMT2 EIF2AK2 EIF2B2 EIF2S1 EIF2S2 EIF2S3 EIF3A EIF3B EIF3C EIF3CL EIF3D EIF3E EIF3F EIF3G EIF3H EIF3I EIF3K EIF3L EIF4A1 EIF4A3 EIF4B EIF4G1 EIF5 EIF5A EIF6 ELAVL1 ELOB ELOC ELP1 EMD ENO1 ENO2 EP300 EPAS1 EPPK1 EPRS1 EPS15 ERBB2 ERCC6 ERCC8 ERG ERH ERLIN2 ERVW-1 ESR1 ESR2 ESRRA ETS1 EWSR1 EXOSC10 EZH2 EZR FADD FAF1 FAF2 FANCA FANCD2 FANCI FARSA FARSB FAS FASN FAU FBL FBXO25 FBXO3 FBXO6 FBXW11 FBXW4 FBXW8 FEN1 FHL2 FKBP3 FKBP4 FKBP8 FLNA FLNB FLNC FLOT1 FMNL1 FN1 FOS FOXO3 FTSJ3 FUBP1 FUBP3 FUS FXR1 FXR2 FYN FZR1 G3BP1 G3BP2 GABARAPL2 GADD45A GANAB GAPDH GART GATA1 GCN1 GEMIN4 GEMIN5 GFAP GIGYF2 GIT1 GMPS GNAI2 GNAI3 GNB1 GNB2 GNL3 GPN1 GPS1 GRB2 GRK2 GRK5 GRWD1 GSK3B GSN GSTP1 GTF2B GTF2F1 GTF2I GTF3C1 GTF3C4 GTPBP4 H1-0 H1-1 H1-10 H1-2 H1-3 H1-4 H1-5 H2AC20 H2AC4 H2AC7 H2AC8 H2AX H2AZ1 H2AZ2 H2BC13 H2BC21 H2BC3 H3-3A H3-4 H3C1 H3C14 H4C1 H4C11 H4C12 H4C13 H4C14 H4C15 H4C16 H4C2 H4C3 H4C4 H4C5 H4C6 H4C8 H4C9 HACD3 HADHA HADHB HBA1 HCFC1 HDAC1 HDAC11 HDAC2 HDAC3 HDAC4 HDAC5 HDAC6 HDAC7 HDAC8 HDAC9 HDGF HDLBP HEATR1 HECW2 HEXIM1 HGS HIF1A HIPK2 HMGA1 HMGB1 HMGB2 HNRNPA0 HNRNPA1 HNRNPA2B1 HNRNPA3 HNRNPAB HNRNPC HNRNPCL1 HNRNPD HNRNPDL HNRNPF HNRNPH1 HNRNPH2 HNRNPH3 HNRNPK HNRNPL HNRNPM HNRNPR HNRNPU HNRNPUL1 HNRNPUL2 HP1BP3 HRAS HRNR HSD17B10 HSF1 HSP90AA1 HSP90AB1 HSP90B1 HSPA1A HSPA1B HSPA1L HSPA2 HSPA4 HSPA5 HSPA6 HSPA8 HSPA9 HSPB1 HSPD1 HSPE1 HSPH1 HTT HUWE1 IARS1 ICAM1 IFT54 IGBP1 IGF1R IGF2BP1 IGF2BP2 IGF2BP3 IGSF8 IK IKBKB IKBKE IKBKG IL7R ILF2 ILF3 ILK IMMT IMPDH2 ING1 ING2 INPPL1 INSIG2 INTS3 IPO11 IPO4 IPO5 IPO7 IQCB1 IQGAP1 IRAK1 IRF3 IRS1 IRS2 IRS4 ISG15 ITCH ITGA4 ITGB1 ITSN1 ITSN2 JAK1 JAK2 JUN JUP KARS1 KAT2A KAT2B KAT5 KAT7 KDM1A KDM5B KEAP1 KHDRBS1 KHDRBS2 KHSRP KIF5B KLHL22 KMT2A KPNA1 KPNA2 KPNA4 KPNB1 KRR1 KRT1 KRT10 KRT14 KRT16 KRT18 KRT19 KRT2 KRT5 KRT6A KRT75 KRT8 KRT9 LAMP2 LARP1 LARS1 LAS1L LATS1 LATS2 LBR LCK LDHA LDHB LGALS1 LGALS3BP LMNA LMNB1 LONP1 LRIF1 LRPPRC LRRC59 LRRK2 LSM12 LSM2 LUC7L2 LUC7L3 LYAR LYN MACF1 MACROH2A1 MAD2L1 MAGEB2 MAGED1 MAGED2 MAGOH MAP1B MAP1LC3A MAP1LC3B MAP2 MAP2K1 MAP3K1 MAP3K5 MAP3K7 MAP4 MAPK1 MAPK13 MAPK14 MAPK3 MAPK6 MAPK7 MAPK8 MAPK9 MAPRE1 MAPT MARCKS MATR3 MBD3 MCCC1 MCCC2 MCM2 MCM3 MCM4 MCM5 MCM6 MCM7 MDC1 MDH2 MDM2 MDM4 MECP2 MED1 MED12 MED17 MED21 MED24 MED28 MEF2A MEF2D MEN1 MEPCE MGMT MKI67 MLH1 MME MMS19 MNAT1 MOB4 MORF4L1 MORF4L2 MOV10 MPG MRE11 MRPL11 MRPL12 MRPL23 MRPL43 MRPL44 MRPL49 MRPL58 MRPS18B MRPS22 MRPS23 MRPS27 MRPS28 MRPS7 MRPS9 MRTO4 MSH2 MSH6 MSN MTA1 MTA2 MTDH MTHFD1 MTOR MTREX MYB MYBBP1A MYC MYH10 MYH9 MYL12A MYL6 MYO1C MYOD1 NAA38 NACA NAP1L1 NAP1L4 NARS1 NAT10 NBN NBR1 NCBP1 NCOA1 NCOA2 NCOA3 NCOA6 NCOR1 NCOR2 NCSTN NDRG1 NDUFS1 NDUFS3 NEDD4 NEDD4L NEDD8 NEFH NELFB NFE2L2 NFKB1 NFKB2 NFKBIA NFX1 NFYA NHERF1 NIFK NKRF NOC2L NOLC1 NONO NOP2 NOP56 NOP58 NOS2 NOTCH1 NPEPPS NPLOC4 NPM1 NR0B2 NR2C1 NR3C1 NR4A1 NRF1 NRIP1 NSD2 NSFL1C NSUN2 NUB1 NUCLEOLIN NUDT16L1 NUDT21 NUFIP2 NUMA1 NUP107 NUP133 NUP153 NUP155 NUP188 NUP205 NUP214 NUP62 NUP93 NUP98 NXF1 OGT OPA1 OTUB1 OXSR1 P3H1 P4HB PA2G4 PABPC1 PABPC4 PABPN1 PAFAH1B1 PAICS PAK1 PAK2 PAN2 PARD3 PARK7 PARP1 PAXIP1 PBK PBRM1 PCBD1 PCBP1 PCBP2 PCK1 PCMT1 PCNA PDCD10 PDCD11 PDCD4 PDCD6 PDCD6IP PDE4D PDHB PDIA3 PDIA4 PDIA6 PDS5A PELP1 PES1 PFAS PFDN1 PFDN5 PFKL PFKP PFN1 PGAM5 PGK1 PGR PHB1 PHB2 PHGDH PHKG2 PIAS1 PIAS2 PIAS3 PIAS4 PIK3R1 PIK3R2 PIN1 PINK1 PKM PLCG1 PLEC PLK1 PLOD1 PLOD3 PLRG1 PML PMS1 PMS2 PNKP PNN PNO1 POLA1 POLD1 POLR1C POLR2A POLR2B POLR2C POLR2E POLR2H POP1 POT1 POU2F1 POU5F1 PPARG PPARGC1A PPIA PPIB PPID PPM1B PPM1G PPP1CA PPP1CB PPP1CC PPP1R12A PPP2CA PPP2CB PPP2R1A PPP2R1B PPP2R2A PPP2R2B PPP4C PPP5C PPP6C PPP6R3 PRAME PRDX1 PRDX2 PRDX3 PRDX4 PRDX6 PRKAA1 PRKACA PRKACB PRKAR1A PRKCA PRKCB PRKCD PRKCE PRKCI PRKCZ PRKDC PRKN PRMT1 PRMT5 PRP4K PRPF19 PRPF3 PRPF31 PRPF4 PRPF40A PRPF6 PRPF8 PRRC2A PSAP PSEN1 PSIP1 PSMA1 PSMA2 PSMA3 PSMA4 PSMA5 PSMA6 PSMA7 PSMB1 PSMB2 PSMB3 PSMB4 PSMB5 PSMB6 PSMB7 PSMC1 PSMC2 PSMC3 PSMC4 PSMC5 PSMC6 PSMD1 PSMD10 PSMD11 PSMD12 PSMD13 PSMD14 PSMD2 PSMD3 PSMD4 PSMD5 PSMD6 PSMD7 PSMD8 PSME1 PSME3 PTBP1 PTCD3 PTEN PTGES3 PTGS2 PTK2 PTMA PTPA PTPN11 PUF60 PURA PWP1 PXN PYM1 QKI QPCT RAB10 RAB1A RAC1 RACK1 RAD21 RAD23A RAD23B RAD50 RAD51 RAE1 RAF1 RALY RAN RANBP2 RANBP3 RANBP9 RANGAP1 RARA RARS1 RB1 RBBP4 RBBP5 RBBP6 RBBP7 RBCK1 RBFOX2 RBL1 RBL2 RBM10 RBM14 RBM17 RBM25 RBM28 RBM3 RBM39 RBM4 RBM8A RBMX RBX1 RCC1 RCHY1 RCN1 RCN2 RCOR1 RELA RFC1 RFC2 RFC4 RFC5 RHOA RHOT2 RICTOR RING1 RIOK2 RIPK1 RNF11 RNF111 RNF185 RNF2 RNF4 RNF7 RNH1 RNPS1 RPA1 RPA2 RPAP3 RPL10 RPL10A RPL10L RPL11 RPL12 RPL13 RPL13A RPL14 RPL15 RPL17 RPL18 RPL18A RPL19 RPL21 RPL22 RPL23 RPL23A RPL24 RPL26 RPL26L1 RPL27 RPL27A RPL28 RPL29 RPL3 RPL30 RPL31 RPL32 RPL34 RPL35 RPL35A RPL36 RPL36A RPL37A RPL38 RPL4 RPL5 RPL6 RPL7 RPL7A RPL8 RPL9 RPLP0 RPLP1 RPLP2 RPN1 RPN2 RPS10 RPS11 RPS12 RPS13 RPS14 RPS15 RPS15A RPS16 RPS17 RPS18 RPS19 RPS2 RPS20 RPS21 RPS23 RPS24 RPS25 RPS26 RPS27 RPS27A RPS27L RPS28 RPS29 RPS3 RPS3A RPS4X RPS5 RPS6 RPS6KA1 RPS6KA5 RPS6KB1 RPS7 RPS8 RPS9 RPSA RPTOR RRBP1 RRP12 RRP1B RRS1 RSL1D1 RUNX1 RUNX2 RUVBL1 RUVBL2 RXRA RYBP RYK S100A8 S100A9 SAFB SAFB2 SAMHD1 SAP18 SAP30BP SART1 SART3 SCO2 SDHA SDHB SEC16A SEC22B SEC23A SEC24C SENP1 SENP3 SERBP1 SERPINH1 SET SETDB1 SF1 SF3A1 SF3A2 SF3A3 SF3B1 SF3B2 SF3B3 SF3B4 SF3B6 SFN SFPQ SGK1 SGTA SH3GLB1 SH3KBP1 SHC1 SHMT2 SIAH1 SIAH2 SIN3A SIN3B SIRT1 SIRT2 SIRT3 SIRT5 SIRT7 SKI SKIL SKP1 SKP2 SLC25A1 SLC25A11 SLC25A13 SLC25A3 SLC25A5 SLC25A6 SLC3A2 SMAD1 SMAD2 SMAD3 SMAD4 SMAD5 SMAD7 SMAD9 SMARCA2 SMARCA4 SMARCA5 SMARCAD1 SMARCB1 SMARCC1 SMARCC2 SMARCD1 SMARCE1 SMC1A SMC2 SMC3 SMC4 SMN1 SMU1 SMURF1 SMURF2 SNCA SND1 SNRNP200 SNRNP40 SNRNP70 SNRPA SNRPA1 SNRPB SNRPB2 SNRPC SNRPD1 SNRPD2 SNRPD3 SNRPE SNRPF SNRPG SNU13 SNW1 SOCS1 SOCS3 SON SOX2 SP1 SPTAN1 SPTBN1 SQSTM1 SRC SREBF1 SREBF2 SREK1 SRP14 SRP68 SRP72 SRP9 SRPK1 SRPK2 SRPK3 SRPRB SRRM1 SRRM2 SRRT SRSF1 SRSF10 SRSF11 SRSF2 SRSF3 SRSF4 SRSF5 SRSF6 SRSF7 SRSF9 SSB SSBP1 SSR1 SSR4 SSRP1 ST13 STAT1 STAT3 STAT5A STAT6 STAU1 STIP1 STK24 STK25 STK26 STK3 STK38 STK4 STOM STOML2 STRAP STRBP STRN STRN3 STRN4 STUB1 SUB1 SUGT1 SUMO1 SUMO2 SUMO3 SUMO4 SUPT16H SUPT5H SUV39H1 SUZ12 SVIL SYK SYNCRIP TAB1 TAB2 TADA2A TAF15 TAF6 TAF9 TAGLN2 TARDBP TARS1 TAT TBK1 TBL1XR1 TBP TCERG1 TCF3 TCOF1 TCP1 TDG TECR TERF1 TERF2 TERF2IP TERT TFAM TFAP2A TFAP4 TFG TFRC TGFBR1 TGM2 THOC2 THOC6 THRA THRAP3 TIA1 TIAL1 TIMM13 TIMM50 TINF2 TJP1 TK1 TKT TLE1 TLN1 TMOD3 TMPO TNFAIP3 TNFRSF1A TNK2 TNRC6B TOLLIP TOP1 TOP2A TOP2B TOPBP1 TOPORS TP53 TP53BP1 TP53BP2 TP53RK TP63 TP73 TPI1 TPM1 TPM3 TPM4 TPR TRA2A TRA2B TRAF2 TRAF3 TRAF6 TRAP1 TRIM21 TRIM24 TRIM25 TRIM27 TRIM28 TRIM32 TRIM33 TRIM63 TRIP13 TRRAP TSC2 TSC22D1 TSG101 TSLIG3A TSR1 TTLL12 TTN TUBA1A TUBA1B TUBA1C TUBA4A TUBB TUBB1 TUBB2A TUBB2B TUBB3 TUBB4A TUBB4B TUBB6 TUBG1 TUFM TXN TXNDC5 TXNL1 U2AF1 U2AF2 U2SURP UBA1 UBA2 UBA52 UBAP2L UBASH3B UBB UBC UBD UBE2C UBE2D1 UBE2D2 UBE2D3 UBE2D4 UBE2E1 UBE2E2 UBE2E3 UBE2I UBE2K UBE2L3 UBE2M UBE2N UBE2V1 UBE3A UBE4B UBL4A UBQLN1 UBQLN2 UBQLN4 UBR4 UBR5 UBTF UBXN1 UBXN6 UBXN7 UCHL1 UCHL5 UFD1 UHRF1 UHRF2 UIMC1 UPF1 UPF2 USF1 USP11 USP14 USP15 USP2 USP25 USP28 USP39 USP4 USP5 USP7 USP9X UTP14A VAMP2 VAPA VARS1 VASP VAV1 VAV2 VCAM1 VCL VCP VDAC1 VDAC2 VDAC3 VDR VHL VIM VPS35 VRK1 VTN WBP4 WDR18 WDR26 WDR48 WDR5 WDR77 WDR82 WNK1 WRN WWP1 XAB2 XIAP XPO1 XPO5 XPO7 XPOT XRCC1 XRCC5 XRCC6 XRN1 XRN2 YAP1 YBX1 YBX3 YES1 YTHDF2 YWHAB YWHAE YWHAG YWHAH YWHAQ YWHAZ YY1 ZBTB16 ZC3H13 ZC3H18 ZC3HAV1 ZCCHC8 ZFR ZHX1 ZMYM2 ZNF326 ZNF638 ZNRD2 ZRANB2 ZYX

Column: pone.0130743.s007.xls-Top_10-Unnamed_12
Genes (1604): AARS1 AATF ABCE1 ABCF1 ABL1 ACACA ACAT1 ACD ACIN1 ACLY ACTA1 ACTA2 ACTB ACTBL2 ACTC1 ACTG1 ACTL6A ACTN1 ACTN4 ACTR1A ACTR2 ACTR3 ADAR ADRB2 ADRM1 AFDN AGO1 AGO2 AGO3 AGO4 AHCY AHCYL1 AHNAK AHR AICDA AIFM1 AIMP1 AIMP2 AKAP8 AKAP8L AKAP9 AKT1 ALB ALDH18A1 ALDOA ALYREF AMFR AMOT ANAPC2 ANAPC5 ANAPC7 ANP32A ANP32B ANXA1 ANXA2 ANXA5 ANXA7 AP1B1 AP2A1 AP2B1 AP2M1 APBB1 APC APEX1 APP AR ARAF ARF4 ARF6 ARHGDIA ARHGEF2 ARID1A ARIH2 ARPC2 ARPC4 ARRB1 ARRB2 ASNS ATAD3A ATAD3B ATF2 ATF3 ATF4 ATIC ATM ATP1A1 ATP2A2 ATP5F1A ATP5F1B ATP5F1C ATP5PO ATP6V1A ATP6V1B2 ATR ATXN1 ATXN2 ATXN2L ATXN3 AURKA AURKB AXIN1 BABAM2 BAG1 BAG2 BAG3 BAG4 BAG6 BANF1 BARD1 BAX BAZ1B BCAR1 BCAS2 BCCIP BCL2 BCL3 BCL6 BCLAF1 BCR BIRC2 BIRC3 BLM BMI1 BOP1 BRAF BRCA1 BRCA2 BRCC3 BRD4 BRIX1 BSG BTK BTRC BUB3 BYSL C1QBP CAD CALCOCO2 CALM1 CALR CALU CAMK1 CAND1 CANX CAPN1 CAPNS1 CAPRIN1 CAPZA1 CAPZB CARM1 CASP3 CASP8 CAV1 CAVIN1 CBL CBX1 CBX3 CBX4 CBX5 CBX6 CBX8 CCAR2 CCNA1 CCNA2 CCNB1 CCND1 CCNE1 CCNT1 CCT2 CCT3 CCT4 CCT5 CCT6A CCT7 CCT8 CD2AP CD4 CD81 CDC20 CDC25A CDC27 CDC34 CDC37 CDC42 CDC5L CDC73 CDH1 CDK1 CDK11B CDK2 CDK3 CDK4 CDK5 CDK6 CDK7 CDK9 CDKN1A CDKN1B CDKN2A CDT1 CEBPA CEBPB CFL1 CFTR CHAF1A CHD3 CHD4 CHEK1 CHEK2 CHERP CHUK CIRBP CKB CKS1B CLINT1 CLK3 CLN3 CLNS1A CLTA CLTC CLTCL1 CLU CNBP CNTN2 COIL COMMD1 COP1 COPA COPB1 COPG1 COPS2 COPS3 COPS4 COPS5 COPS6 COPS7A COPS7B COPS8 CORO1C CPSF1 CPSF2 CPSF6 CPSF7 CREB1 CREBBP CRK CRKL CRMP1 CSDE1 CSE1L CSK CSNK1A1 CSNK1E CSNK2A1 CSNK2A2 CSNK2B CTBP1 CTBP2 CTCF CTNNA1 CTNNB1 CTNNBL1 CTNND1 CTPS1 CTTN CUL1 CUL2 CUL3 CUL4A CUL4B CUL5 DAB2 DAP3 DARS1 DAXX DAZAP1 DBN1 DCAF1 DCAF7 DCD DCTN1 DCTN2 DCUN1D1 DDA1 DDB1 DDB2 DDIT3 DDX1 DDX17 DDX18 DDX20 DDX21 DDX24 DDX39A DDX39B DDX3X DDX42 DDX47 DDX5 DDX56 DDX6 DEK DHX15 DHX30 DHX36 DHX38 DHX9 DIDO1 DIMT1 DKC1 DLG4 DMAP1 DNAJA1 DNAJA2 DNAJA3 DNAJB1 DNAJB11 DNAJB6 DNAJC10 DNAJC7 DNM2 DNMT1 DNMT3A DNMT3B DPF2 DRG1 DSP DSTN DVL2 DYNC1H1 DYNC1I2 DYNC1LI2 DYNLL1 DYRK1A DYRK1B DYRK2 E2F1 E2F4 EBNA1BP2 ECPAS ECT2 EED EEF1A1 EEF1A2 EEF1AKMT3 EEF1B2 EEF1D EEF1E1 EEF1G EEF2 EEF2K EFTUD2 EGFR EHMT2 EIF2AK2 EIF2B2 EIF2S1 EIF2S2 EIF2S3 EIF3A EIF3B EIF3C EIF3CL EIF3D EIF3E EIF3F EIF3G EIF3H EIF3I EIF3K EIF3L EIF4A1 EIF4A3 EIF4B EIF4G1 EIF5 EIF5A EIF6 ELAVL1 ELOB ELOC ELP1 EMD ENO1 ENO2 EP300 EPAS1 EPPK1 EPRS1 EPS15 ERBB2 ERCC6 ERCC8 ERG ERH ERLIN2 ERMAP ERVW-1 ESR1 ESR2 ESRRA ETS1 EWSR1 EXOSC10 EZH2 EZR FADD FAF1 FAF2 FANCA FANCD2 FANCI FARSA FARSB FAS FASN FAU FBL FBXO25 FBXO3 FBXO6 FBXW11 FBXW4 FBXW8 FEN1 FHL2 FKBP3 FKBP4 FKBP8 FLNA FLNB FLNC FLOT1 FMNL1 FN1 FOS FOXO3 FTSJ3 FUBP1 FUBP3 FUS FXR1 FXR2 FYN FZR1 G3BP1 G3BP2 GABARAPL2 GADD45A GANAB GAPDH GART GATA1 GCN1 GEMIN4 GEMIN5 GFAP GIGYF2 GIT1 GMPS GNAI2 GNAI3 GNB1 GNB2 GNL3 GPN1 GPS1 GRB2 GRK2 GRK5 GRWD1 GSK3B GSN GSTP1 GTF2B GTF2F1 GTF2I GTF3C1 GTF3C4 GTPBP4 H1-0 H1-1 H1-10 H1-2 H1-3 H1-4 H1-5 H2AC20 H2AC4 H2AC7 H2AC8 H2AX H2AZ1 H2AZ2 H2BC13 H2BC21 H2BC3 H3-3A H3-4 H3C1 H3C14 H4C1 H4C11 H4C12 H4C13 H4C14 H4C15 H4C16 H4C2 H4C3 H4C4 H4C5 H4C6 H4C8 H4C9 HACD3 HADHA HADHB HBA1 HCFC1 HDAC1 HDAC11 HDAC2 HDAC3 HDAC4 HDAC5 HDAC6 HDAC7 HDAC8 HDAC9 HDGF HDLBP HEATR1 HECW2 HEXIM1 HGS HIF1A HIPK2 HMGA1 HMGB1 HMGB2 HNRNPA0 HNRNPA1 HNRNPA2B1 HNRNPA3 HNRNPAB HNRNPC HNRNPCL1 HNRNPD HNRNPDL HNRNPF HNRNPH1 HNRNPH2 HNRNPH3 HNRNPK HNRNPL HNRNPM HNRNPR HNRNPU HNRNPUL1 HNRNPUL2 HP1BP3 HRAS HRNR HSD17B10 HSF1 HSP90AA1 HSP90AB1 HSP90B1 HSPA1A HSPA1B HSPA1L HSPA2 HSPA4 HSPA5 HSPA6 HSPA8 HSPA9 HSPB1 HSPD1 HSPE1 HSPH1 HTT HUWE1 IARS1 ICAM1 IFT54 IGBP1 IGF1R IGF2BP1 IGF2BP2 IGF2BP3 IGSF8 IK IKBKB IKBKE IKBKG IL7R ILF2 ILF3 ILK IMMT IMPDH2 ING1 ING2 INPPL1 INSIG2 INTS3 IPO11 IPO4 IPO5 IPO7 IQCB1 IQGAP1 IRAK1 IRF3 IRS1 IRS2 IRS4 ISG15 ITCH ITGA4 ITGB1 ITSN1 ITSN2 JAK1 JAK2 JUN JUP KARS1 KAT2A KAT2B KAT5 KAT7 KDM1A KDM5B KEAP1 KHDRBS1 KHDRBS2 KHSRP KIF5B KLHL22 KMT2A KPNA1 KPNA2 KPNA4 KPNB1 KRR1 KRT1 KRT10 KRT14 KRT16 KRT18 KRT19 KRT2 KRT5 KRT6A KRT75 KRT8 KRT9 LAMP2 LARP1 LARS1 LAS1L LATS1 LATS2 LBR LCK LDHA LDHB LGALS1 LGALS3BP LMNA LMNB1 LONP1 LRIF1 LRPPRC LRRC59 LRRK2 LSM12 LSM2 LUC7L2 LUC7L3 LYAR LYN MACF1 MACROH2A1 MAD2L1 MAGEB2 MAGED1 MAGED2 MAGOH MAP1B MAP1LC3A MAP1LC3B MAP2 MAP2K1 MAP3K1 MAP3K5 MAP3K7 MAP4 MAPK1 MAPK13 MAPK14 MAPK3 MAPK6 MAPK7 MAPK8 MAPK9 MAPRE1 MAPT MARCKS MATR3 MBD3 MCCC1 MCCC2 MCM2 MCM3 MCM4 MCM5 MCM6 MCM7 MDC1 MDH2 MDM2 MDM4 MECP2 MED1 MED12 MED17 MED21 MED24 MED28 MEF2A MEF2D MEN1 MEPCE MGMT MKI67 MLH1 MME MMS19 MNAT1 MOB4 MORF4L1 MORF4L2 MOV10 MPG MRE11 MRPL11 MRPL12 MRPL23 MRPL43 MRPL44 MRPL49 MRPL58 MRPS18B MRPS22 MRPS23 MRPS27 MRPS28 MRPS7 MRPS9 MRTO4 MSH2 MSH6 MSN MTA1 MTA2 MTDH MTHFD1 MTOR MTREX MYB MYBBP1A MYC MYH10 MYH9 MYL12A MYL6 MYO1C MYOD1 NAA38 NACA NAP1L1 NAP1L4 NARS1 NAT10 NBN NBR1 NCBP1 NCOA1 NCOA2 NCOA3 NCOA6 NCOR1 NCOR2 NCSTN NDRG1 NDUFS1 NDUFS3 NEDD4 NEDD4L NEDD8 NEFH NELFB NFE2L2 NFKB1 NFKB2 NFKBIA NFX1 NFYA NHERF1 NIFK NKRF NOC2L NOLC1 NONO NOP2 NOP56 NOP58 NOS2 NOTCH1 NPEPPS NPLOC4 NPM1 NR0B2 NR2C1 NR3C1 NR4A1 NRF1 NRIP1 NSD2 NSFL1C NSUN2 NUB1 NUCLEOLIN NUDT16L1 NUDT21 NUFIP2 NUMA1 NUP107 NUP133 NUP153 NUP155 NUP188 NUP205 NUP214 NUP62 NUP93 NUP98 NXF1 OGT OPA1 OTUB1 OXSR1 P3H1 P4HB PA2G4 PABPC1 PABPC4 PABPN1 PAFAH1B1 PAICS PAK1 PAK2 PAN2 PARD3 PARK7 PARP1 PAXIP1 PBK PBRM1 PCBD1 PCBP1 PCBP2 PCK1 PCMT1 PCNA PDCD10 PDCD11 PDCD4 PDCD6 PDCD6IP PDE4D PDHB PDIA3 PDIA4 PDIA6 PDS5A PELP1 PES1 PFAS PFDN1 PFDN5 PFKL PFKP PFN1 PGAM5 PGK1 PGR PHB1 PHB2 PHGDH PHKG2 PIAS1 PIAS2 PIAS3 PIAS4 PIK3R1 PIK3R2 PIN1 PINK1 PKM PLCG1 PLEC PLK1 PLOD1 PLOD3 PLRG1 PML PMS1 PMS2 PNKP PNN PNO1 POLA1 POLD1 POLR1C POLR2A POLR2B POLR2C POLR2E POLR2H POP1 POT1 POU2F1 POU5F1 PPARG PPARGC1A PPIA PPIB PPID PPM1B PPM1G PPP1CA PPP1CB PPP1CC PPP1R12A PPP2CA PPP2CB PPP2R1A PPP2R1B PPP2R2A PPP2R2B PPP4C PPP5C PPP6C PPP6R3 PRAME PRDX1 PRDX2 PRDX3 PRDX4 PRDX6 PRKAA1 PRKACA PRKACB PRKAR1A PRKCA PRKCB PRKCD PRKCE PRKCI PRKCZ PRKDC PRKN PRMT1 PRMT5 PRP4K PRPF19 PRPF3 PRPF31 PRPF4 PRPF40A PRPF6 PRPF8 PRRC2A PSAP PSEN1 PSIP1 PSMA1 PSMA2 PSMA3 PSMA4 PSMA5 PSMA6 PSMA7 PSMB1 PSMB2 PSMB3 PSMB4 PSMB5 PSMB6 PSMB7 PSMC1 PSMC2 PSMC3 PSMC4 PSMC5 PSMC6 PSMD1 PSMD10 PSMD11 PSMD12 PSMD13 PSMD14 PSMD2 PSMD3 PSMD4 PSMD5 PSMD6 PSMD7 PSMD8 PSME1 PSME3 PTBP1 PTCD3 PTEN PTGES3 PTGS2 PTK2 PTMA PTPA PTPN11 PUF60 PURA PWP1 PXN PYM1 QKI RAB10 RAB1A RAC1 RACK1 RAD21 RAD23A RAD23B RAD50 RAD51 RAE1 RAF1 RALY RAN RANBP2 RANBP3 RANBP9 RANGAP1 RARA RARS1 RB1 RBBP4 RBBP5 RBBP6 RBBP7 RBCK1 RBFOX2 RBL1 RBL2 RBM10 RBM14 RBM17 RBM25 RBM28 RBM3 RBM39 RBM4 RBM8A RBMX RBX1 RCC1 RCHY1 RCN1 RCN2 RCOR1 RELA RFC1 RFC2 RFC4 RFC5 RHOA RHOT2 RICTOR RING1 RIOK2 RIPK1 RNF11 RNF111 RNF185 RNF2 RNF4 RNF7 RNH1 RNPS1 RPA1 RPA2 RPAP3 RPL10 RPL10A RPL10L RPL11 RPL12 RPL13 RPL13A RPL14 RPL15 RPL17 RPL18 RPL18A RPL19 RPL21 RPL22 RPL23 RPL23A RPL24 RPL26 RPL26L1 RPL27 RPL27A RPL28 RPL29 RPL3 RPL30 RPL31 RPL32 RPL34 RPL35 RPL35A RPL36 RPL36A RPL37A RPL38 RPL4 RPL5 RPL6 RPL7 RPL7A RPL8 RPL9 RPLP0 RPLP1 RPLP2 RPN1 RPN2 RPS10 RPS11 RPS12 RPS13 RPS14 RPS15 RPS15A RPS16 RPS17 RPS18 RPS19 RPS2 RPS20 RPS21 RPS23 RPS24 RPS25 RPS26 RPS27 RPS27A RPS27L RPS28 RPS29 RPS3 RPS3A RPS4X RPS5 RPS6 RPS6KA1 RPS6KA5 RPS6KB1 RPS7 RPS8 RPS9 RPSA RPTOR RRBP1 RRP12 RRP1B RRS1 RSL1D1 RUNX1 RUNX2 RUVBL1 RUVBL2 RXRA RYBP RYK S100A8 S100A9 SAFB SAFB2 SAMHD1 SAP18 SAP30BP SART1 SART3 SCO2 SDHA SDHB SEC16A SEC22B SEC23A SEC24C SENP1 SENP3 SERBP1 SERPINH1 SET SETDB1 SF1 SF3A1 SF3A2 SF3A3 SF3B1 SF3B2 SF3B3 SF3B4 SF3B6 SFN SFPQ SGK1 SGTA SH3GLB1 SH3KBP1 SHC1 SHMT2 SIAH1 SIAH2 SIN3A SIN3B SIRT1 SIRT2 SIRT3 SIRT5 SIRT7 SKI SKIL SKP1 SKP2 SLC25A1 SLC25A11 SLC25A13 SLC25A3 SLC25A5 SLC25A6 SLC3A2 SMAD1 SMAD2 SMAD3 SMAD4 SMAD5 SMAD7 SMAD9 SMARCA2 SMARCA4 SMARCA5 SMARCAD1 SMARCB1 SMARCC1 SMARCC2 SMARCD1 SMARCE1 SMC1A SMC2 SMC3 SMC4 SMN1 SMU1 SMURF1 SMURF2 SNCA SND1 SNRNP200 SNRNP40 SNRNP70 SNRPA SNRPA1 SNRPB SNRPB2 SNRPC SNRPD1 SNRPD2 SNRPD3 SNRPE SNRPF SNRPG SNU13 SNW1 SOCS1 SOCS3 SON SOX2 SP1 SPTAN1 SPTBN1 SQSTM1 SRC SREBF1 SREBF2 SREK1 SRP14 SRP68 SRP72 SRP9 SRPK1 SRPK2 SRPK3 SRPRB SRRM1 SRRM2 SRRT SRSF1 SRSF10 SRSF11 SRSF2 SRSF3 SRSF4 SRSF5 SRSF6 SRSF7 SRSF9 SSB SSBP1 SSR1 SSR4 SSRP1 ST13 STAT1 STAT3 STAT5A STAT6 STAU1 STIP1 STK24 STK25 STK26 STK3 STK38 STK4 STOM STOML2 STRAP STRBP STRN STRN3 STRN4 STUB1 SUB1 SUGT1 SUMO1 SUMO2 SUMO3 SUMO4 SUPT16H SUPT5H SUV39H1 SUZ12 SVIL SYK SYNCRIP TAB1 TAB2 TADA2A TAF15 TAF6 TAF9 TAGLN2 TARDBP TARS1 TAT TBK1 TBL1XR1 TBP TCERG1 TCF3 TCOF1 TCP1 TDG TECR TERF1 TERF2 TERF2IP TERT TFAM TFAP2A TFAP4 TFG TFRC TGFBR1 TGM2 THOC2 THOC6 THRA THRAP3 TIA1 TIAL1 TIMM13 TIMM50 TINF2 TJP1 TK1 TKT TLE1 TLN1 TMOD3 TMPO TNFAIP3 TNFRSF1A TNK2 TNRC6B TOLLIP TOP1 TOP2A TOP2B TOPBP1 TOPORS TP53 TP53BP1 TP53BP2 TP53RK TP63 TP73 TPI1 TPM1 TPM3 TPM4 TPR TRA2A TRA2B TRAF2 TRAF3 TRAF6 TRAP1 TRIM21 TRIM24 TRIM25 TRIM27 TRIM28 TRIM32 TRIM33 TRIM63 TRIP13 TRRAP TSC2 TSC22D1 TSG101 TSLIG3A TSR1 TTLL12 TTN TUBA1A TUBA1B TUBA1C TUBA4A TUBB TUBB1 TUBB2A TUBB2B TUBB3 TUBB4A TUBB4B TUBB6 TUBG1 TUFM TXN TXNDC5 TXNL1 U2AF1 U2AF2 U2SURP UBA1 UBA2 UBA52 UBAP2L UBASH3B UBB UBC UBD UBE2C UBE2D1 UBE2D2 UBE2D3 UBE2D4 UBE2E1 UBE2E2 UBE2E3 UBE2I UBE2K UBE2L3 UBE2M UBE2N UBE2V1 UBE3A UBE4B UBL4A UBQLN1 UBQLN2 UBQLN4 UBR4 UBR5 UBTF UBXN1 UBXN6 UBXN7 UCHL1 UCHL5 UFD1 UHRF1 UHRF2 UIMC1 UPF1 UPF2 USF1 USP11 USP14 USP15 USP2 USP25 USP28 USP39 USP4 USP5 USP7 USP9X UTP14A VAMP2 VAPA VARS1 VASP VAV1 VAV2 VCAM1 VCL VCP VDAC1 VDAC2 VDAC3 VDR VHL VIM VPS35 VRK1 VTN WBP4 WDR18 WDR26 WDR48 WDR5 WDR77 WDR82 WNK1 WRN WWP1 XAB2 XIAP XPO1 XPO5 XPO7 XPOT XRCC1 XRCC5 XRCC6 XRN1 XRN2 YAP1 YBX1 YBX3 YES1 YTHDF2 YWHAB YWHAE YWHAG YWHAH YWHAQ YWHAZ YY1 ZBTB16 ZC3H13 ZC3H18 ZC3HAV1 ZCCHC8 ZFR ZHX1 ZMYM2 ZNF326 ZNF638 ZNRD2 ZRANB2 ZYX
